Source: Rummagene, which extracts columns of genes from supplementary tables. Genes are given as human symbols even where the study used another organism, and not in the table's order.

Genes (11): ACAN, PCNA, LEP, LAMA5, BGLAP, COL1A1, ADIPOQ, COL2A1, ALPL, COL4A1, FN1
Column: v1.xml-Table_1-Gene

Paper: PMC3322260
